Paper: PMC6053443
Gene lists read by software from the paper's tables and supplementary files (Rummagene). Names were converted to human gene symbols, whatever the organism studied; row order is not kept.

Column: 41598_2018_27643_MOESM3_ESM.xlsx-Sheet1-Gene
Caption: partners. Among possible binding candidates we focused on IQGAP1 (Supplementary Fig. 10, Supplementary Dataset **2**)  Supplementary Dataset 2
Genes (2108): TAOK1 RBM18 EEF1G GUK1 DHFR MYOF RAB5C KARS1 MME TIA1 SPR HTT DCTN2 IST1 COL5A1 NGLY1 UGDH RCL1 PGM1 FHL3 NUCLEOLIN GLB1 RPS18 NCKAP1 PRDX1 CPSF2 PALLD PRC1 FKBP4 PLEKHA5 GLYR1 RPL31 NPC2 ZNF598 IMPA1 CIAO2A MCCC1 KRT2 CIAO1 NDUFA10 LACC1 GRSF1 CD59 NIBAN2 SET HPRT1 RNPEP PSMD9 XRCC6 FUBP3 RPL27 APOBEC3D CLIC1 PPP2R5D RPS26 POLR2B SPICE1 LRPPRC PRRC2C DDX6 TPP2 GTF2B CSNK1A1 NMT1 HSPH1 JUP DCTN5 DKC1 SNX9 SUMO3 INTS14 FADD IDH1 MCTS1 ARRB1 CAPNS1 UTP4 RPS14 BLVRB S100A8 VCP CDIPT YWHAH TXNRD1 CAPN1 PRPF8 HSPA2 NANS ABCF2 PHPT1 ARHGEF1 FKBP11 DLST AGO2 CTSZ MRPL49 RBMS2 SLC75A1 MRPS23 ACTR3 POR UBQLN1 UBL4A OSTF1 JPT1 TRIP11 NNT BUD31 ZBTB43 PSMD12 ATAD3A UBA2 RHEB EMD ANP32B YWHAB GNB1 PRR3 EIF3E UBE3C HLA-A ACTR1A NIPBL RBPMS2 NOL10 PRRC2A PABPC4 CPSF1 CD44 BRIX1 AP1S1 STAT1 UTP15 CPEB4 SPC24 BAX SMU1 RSU1 LAMB1 RECQL MCM5 GPX4 VAT1 C8orf33 PPIH RNF146 MATR3 GNPDA1 SEC13 ARFGAP2 BSG SACK1D STAM2 ATP6V1E1 KTN1 PDS5A HSPA9 PRPF40A CYC1 TRAPPC3 ACP1 PGLS ANP32E UBE2O POFUT2 ENO2 STMN1 NAP1L1 SSR3 BTF3 RADX ATP2A2 ACSL4 RAD23A PUF60 DDX10 RMI1 PES1 PLAA CAPN2 NAA15 BAG6 NME1 SMC4 SRP72 MYO5A GATAD2A NDUFB9 CTSA PSMA6 NUDC ARPC5L LIMS1 FHL2 XTBD1 RRS1 NCBP3 STK10 ATG7 CCT5 RIPK1 GSPT1 PI4KA SF3B4 DNAJB11 MCM2 RRP15 COX4I1 PSMC2 MTDH NES PGRMC1 PSMD2 UCK2 UBE2N SLC3A2 NCDN ITCH H1-2 POLR2C SPTAN1 DDX47 RSL1D1 IMMT COPA RPL28 HIKESHI GSK3A DARS1 DDOST GMPS PPIL4 CPSF6 HSD17B10 EIF3H SRRT EIF5 TARDBP GLG1 MAPK3 FBXL18 ZNF687 RPS27A SUB1 MPG ELAVL4 RAP1B CLTA AGL JAGN1 TAF6 CSTF2 TMX2 PPP5C RNH1 EIF4B MAT2B HM13 KHDRBS1 PRPF19 OBSL1 GPS1 FASN MYO9B ZFR LIG1 ARF5 FAH NOC4L PLP2 PCYT2 OSBPL11 FUBP1 LGALS3BP THUMPD1 LIMCH1 HYOU1 DDX24 NT5E IGF2BP1 UBE2D3 ZNF800 CMPK1 HSPB1 EEF1B2 SNRPD2 HELZ2 SPOUT1 IPO7 SMARCC1 SMAD9 ASB9 GRB2 GDI2 IMP3 DBT NUFIP2 LAP3 SAE1 UFC1 AHR AP2B1 RBM28 NSUN2 CCDC50 DKK1 RTCB TFAM BCLAF1 CDC5L PMM2 CTC1 CHMP7 GSS HEATR3 KIF13B ALDH7A1 PLCG1 DNPEP PABPN1 BAIAP2 ABCF1 SORD PA2G4 AMMECR1L MGME1 SRSF6 CPNE3 RPS16 OAS3 RPL7L1 EIF1AY ANXA3 GTPBP4 RBMXL1 RCC1 CIRBP AK6 EFTUD2 PLOD2 SLTM PSMD4 NTMT1 AP2A1 IQGAP3 LRRFIP1 HNRNPA3 RPF2 PSMD11 PSMC4 NIF3L1 KIF5B FIP1L1 SND1 CSNK1D RPL29 TRMT6 NAP1L4 CDKN2AIP PSMC1 RUVBL1 TXNDC5 COL6A1 FAM120C NUP88 DHX38 GNB2 SNRPC ACIN1 GLO1 ZBTB7A ADH5 FAF2 NCAPD2 TBL3 ASNS PNO1 PURB SLC25A13 MAGED1 BRIP1 GIGYF1 NT5DC1 PSMB3 RAB10 AAK1 UCHL3 UTP18 EIF5B UBE2K MTX3 IFI35 SEC61A1 FHL1 EHD3 INTS3 AHCTF1 ACACA PC MAPRE1 PLK1 DNAJB6 RABGGTB COL8A1 CPOX EXOC4 RPS3 SMN1 DR1 HNRNPA0 PGP TWF1 DERL1 GNL3L POLR1C GOT1 NPLOC4 PTPN23 NVL POLR1B TRMT61A RBBP4 EIF4G2 CRK RNASEH1 SHMT2 SLC25A10 HSP90AB1 ATXN10 AURKB NUDT4 PRKCSH PRAF2 SRP14 DPYSL3 DDX19B PNPO WRN TBC1D5 NDUFV2 PFDN5 BTAF1 GET3 PSMD1 NASP SEC24B DAP3 SMC3 PTMS PPIL1 SF3A3 CPSF4 UBA6 RPL7A PBDC1 CNOT4 SMC1A TPR SETX WDR3 CTTN FNTA UBA1 NHLRC2 PELP1 PITPNB LSM12 TOX TPM2 COMMD4 MVP HLA-DRA KDM1A SDHA ARHGDIA LGALS1 ABT1 MELTF ACO1 IGF2BP3 XPO1 SKIC2 VTN TENT4B MAP2K2 IFI16 PRKCD TTI1 ATG16L1 SLC25A5 PMVK LRRC40 ANXA5 PSME1 RPL19 NAE1 PPT1 MSH2 NCBP2 ADISSP SSBP1 NEK9 PRKCI AGO4 RAB21 EIF2AK2 GPC1 EMG1 SYAP1 PEG10 PEPD TUBB AP3D1 LSG1 ICAM1 STIP1 CSNK2B RPS15 ATP5F1B PGM3 ELOVL1 EIF3F DYNC1LI1 YBX3 HDLBP RPL36 NRBP1 SENP3 CDC42 BAG2 TJP1 RRBP1 CLINT1 CAPRIN1 NIT1 THUMPD2 ERAP1 TYMP DTD1 CCT7 ATG3 PGD MCCC2 EIF4G1 NCBP1 NOLC1 SAR1A VTA1 DDX41 GSN COMT RPS3A NCS1 USP9X WDR75 NMD3 WDR5 PGAM5 HSPA1A RBM47 RIC8A TGM2 RPL35 TIMP3 PSMA1 NDUFA12 XRN2 DDX27 RPL14 CNP HSPA8 MYDGF DOCK10 CBR1 COPS3 PFN2 PHB1 NUDT1 SSR4 STXBP1 HEBP1 HNRNPU SAFB CAST ZYX PRDX5 RTN4 NKRF MRPL23 CLUH PFKM TMEM33 MCM3 HMGB1 SRSF5 ACTN4 HNRNPH3 AHSG SNRPD3 NOL7 XRCC5 NUP155 TBPL1 EIF3K OTUB1 OPA1 NUDT16 TUFM ASCC3 SACK1H DENR ARL3 IMP4 TELO2 ACSL3 ITGAV PRPS1 RPS24 RPLP1 VPS35 RPN2 UBTF GALK1 TAF1 MYH9 NEIL3 MOGS GSTT2B LIG3 MAGEC2 SKIC3 AKAP8L RFC2 NDUFB10 DDB1 G3BP1 VPS28 DPYSL2 RBM3 GCLC MAG MGMT EHD4 EXOC1 RPL34 N4BP2 RPS6 HSPBP1 NEK7 EMILIN1 SMARCA5 NDUFS3 MTX2 PARP4 CNOT12 UBE2H UGP2 EIF3M DNAJC13 SMCHD1 YBX1 PYCR2 TIMM23 SKP1 CDC40 SYNE3 PDCD10 SERPINB6 PTBP1 SYNGR1 HDAC10 BZW2 GMFB VAPA HGS LMNB1 DHX30 EXO1 GEMIN7 GSTM3 KPNA2 CENPB DNAJC9 MARCKS RPL23A ERO1A UBE2V1 STOM ANP32A NSA2 EXOSC10 RAVER1 MYG1 FMR1 POLB AFP PARP2 PSPC1 HMG20A LARP1 SUMF2 ADSL TNS3 PYCARD BRAT1 GBA1 PDAP1 APOBEC3C APEX1 RFC5 CFL1 RAP2A KIF2A PPIA TRMT2A PTBP2 CFAP20 EIF2S2 TOR1A PSMD14 PKP3 UBLCP1 UBR4 HSP90B1 SRM EHD2 RPL26 POGLUT1 EEF1D ILF3 MAGOH LRRC17 CSDE1 FN1 SURF4 FHOD1 IRGQ TRA2A CSNK2A1 SEC22B DIMT1 HEATR1 COPZ1 LAMP2 UPF1 PDIA6 SFXN1 CCN1 TRAPPC6B RTRAF ENO1 RAD23B CUL4B SEC23A PDZD11 UTP14A RAB11B HDAC1 PCBP3 TOR1AIP1 ZNFX1 PCMT1 TRIM41 NUDT5 EXOC3 TNRC6B CHPF SYMPK EHHADH HDDC2 TCAF1 PCCA XPOT USP7 RNMT SSU72 CUL1 ARAP1 PLEC MKI67 FBL XPO5 ARPC3 TNPO1 UNC45A DNM2 POF1B EEF1E1 UFD1 PREP PML SEC31A RBPMS KLF16 G3BP2 THADA CDA IMPDH2 PUM3 PFAS RBBP5 TSR1 MAT2A UTP3 ZNRD2 KIF4A NAT10 ARF6 PSME2 HSPD1 CUL3 CSTF3 HEXA RPRD1B RBM14 DDX21 PTPA TSPYL1 MYBBP1A EXOC2 ITGB5 XPA MDP1 POLR3C AQR CCAR2 NACA LBR WASF1 ALDH16A1 PRNP EIF2B1 ATP6V1H EIF5A TAP1 FIS1 NAPRT UTRN HMGB2 NUP98 POLR3E MALT1 RPL13A RPS19BP1 FAF1 RPL21 WDR33 UACA PTBP3 COASY TRIP4 CKAP4 MAGEA9 PYGB EFHD2 ZNF281 RRM2 CRIP2 GRWD1 GLTP MBNL1 FARSB CHD4 SMC6 IFIT5 PCBP1 PDLIM2 DDX18 FTO IQGAP1 STK24 CKAP5 TALDO1 PSMB9 PNN NOL6 MYO1B PDXK UCHL5 EHMT2 APOO PARK7 GAMT PRMT1 ELAVL3 LYZ AP1B1 SBNO1 UBAP2L EIF3D RAN RPS15A P4HA2 RPS5 TOP2A PKN1 ITIH2 GAK PSMD7 NAMPT SETD3 METTL1 NDUFB6 TCOF1 DSG1 TOP3A KHSRP VPS25 MCM4 PSMA3 H2AZ1 TKT GPNMB LAMTOR1 CHCHD3 NARS1 PLIN3 ANKRD17 NOC2L SNRPD1 IARS1 SPCS2 TWF2 MYH10 USO1 TES CARHSP1 VBP1 SNRNP40 CELF1 ZRANB2 VCL H1-4 FLII PLD3 PSMD13 GLI3 URB1 COG3 RPS8 LPP HAT1 NOL11 MGST1 PICALM PNP NUP93 STUB1 ACLY QSOX1 ACBD3 WASHC4 GSTM4 HARS1 RPL22L1 ALDH1A3 VPS4B LRRC59 GTF2F1 PTPN11 APRT MCAM SYNCRIP CSRP1 PITHD1 TMEM43 TNFAIP2 EDEM3 HDGF NIFK KANK2 PDLIM5 GNPNAT1 PPIL2 GART PSMA4 PIGT KRT9 LDHA INF2 DRG1 PPP1CC APMAP FLNA PPP1CB COPS2 CALML5 COPS8 ERBIN SNRNP200 GSE1 RAB2A PPIF TOMM34 CCT2 DCD TTC1 AHNAK UROD MCMBP AIP MAPK14 RAB18 HNRNPUL1 MTR MYO1E SART3 GM2A MAGEA4 BYSL PAK4 FUCA1 ATXN2 RBM42 APEX2 CTSC STRAP MARCKSL1 CTHRC1 MAFF PLS3 MAPK1IP1L KTI12 RAB3GAP2 DHX9 ASPSCR1 NAA50 ZFP91 PIP5K1A TEX10 NOP56 ACTN1 CZIB TAF5 NAXE ATP6V1B2 TMEM109 CIT AK1 PPP2R2A G6PD VARS1 ECPAS UBE2V2 ZNF609 XPNPEP1 HELZ SRBD1 HNRNPA2B1 FARSA GRHPR ARHGAP1 TNRC6A MANF PTPN12 RFC3 MSN HLTF RPL32 LTA4H GFPT1 HEXB HSPA4L PEA15 GSDME TCP1 CLASP2 IGHMBP2 RPL6 COPS5 LTF SLC25A1 AGO1 RHOC PPP2R1A RPS20 SAFB2 H3C1 SON DCAF13 ST13 MCM6 APEH LYPLA1 SIL1 MIX23 YTHDC1 PCNP FANCI OLA1 EIF2S1 GTF2F2 NUDT21 TPP1 HNRNPA1 HUWE1 SLC25A6 SLC1A5 GSDMD PKN2 PRDX3 SFPQ RBMX NCOA3 GCN1 PSAT1 RAB7A GALE IPO9 VPS16 NUP214 UGGT1 CALM1 UBAP2 RAB1A AKR1A1 NEIL2 ARPC1B EXOC5 MOV10 PABPC1 SIPA1L2 PEBP1 NDUFS1 UBE2M GTF3C4 UTP20 WDR43 BID THBS1 ERP29 CREG1 XRCC1 PRDX4 TLN1 CIP2A DBR1 RPS17 RPS2 KPNB1 DIAPH1 GSR CBFB TSLIG3A YTHDF2 GNB4 NEDD4 DUSP3 HMG20B TRIM28 MTHFSD SUGP2 NSF RPL9 PLCB3 GEMIN5 RIN1 TAF4 COPS7B CORO1B PYCR3 RRM1 MINPP1 CRTAP KRT1 CKB EIF2D HSD17B4 RPL12 PXN RPL11 TPM1 SRSF2 PSMB4 RALA CLTC GPATCH4 PGPEP1 GBE1 SULT1A1 AP2M1 SSRP1 ASPH MDH2 DSTN TMED10 DIABLO SLC2A1 CHMP5 VPS29 INTS4 ARMC9 H1-10 TTLL12 NPM1 MEMO1 ITPA POLR2A NSUN5 RPL18 PARP1 CCT6A HMGA1 PSMC5 NR3C1 SNX1 FLNC KPNA4 EEF1A2 RCC2 GSK3B RBMS3 PSMG1 PRKAR2A NAF1 LMAN2 RAD50 RBM34 QPRT TOMM22 ARPC4 PSMC3 POT1 SRSF7 RAF1 HK1 PAIP1 CNOT1 CAND2 MAPK1 CSE1L RARS1 STXBP2 KRT10 YWHAZ DYNC1I2 GSTO1 TCEA1 NHERF1 STOML2 ANLN PSMB8 SRP54 SNRPB2 UQCRC1 DDX17 AASDHPPT CDC20 CAV1 RPL22 ASCC2 VPS51 SBDS SNRNP70 NUP37 SDCBP EIF4A3 HNRNPF INTS11 HP1BP3 PRMT5 MAPKAP1 SAMHD1 ILF2 DPCD KRT5 TRIP6 RRP12 MAGED2 BAIAP2L1 REPIN1 RALY PIR GMPPA NRDC HRNR RPL30 CYRIB DTYMK AACS DYNC1H1 TPT1 GLOD4 BAZ1B ANXA1 RBM27 EDF1 MAP1B EPHA2 SLU7 GNL3 PFN1 HMGB3 KIF14 DCTN1 ACADVL AP1G1 CSRP2 SMARCAL1 TNPO3 AIFM1 AHCY CDV3 UMPS FOXJ3 PIP4K2C GFUS MSI2 LRRC41 EXOSC4 NOP58 ASAH1 CBX3 DNAJB1 ZFHX4 P4HA1 GYS1 CNPY2 SNX3 ZC3HAV1L GMPPB CTPS1 TRIM47 MAK16 GTF2I ERLIN1 POP1 RMI2 HNRNPR EIF3C NCALD KIFC1 GPX1 SRSF3 DDX19A DERA PRDX2 ACACB VPS33B MRPL44 PLOD1 SMS RPA1 CNBP P3H1 EIF3G OCIAD1 COPE CLIC4 MTOR SF3B1 AMPD2 PSAP PSMA2 PPA1 C9orf50 MSH6 MAGEA10 GANAB ELOB WDR46 RHOA EEF1A1 DDX54 TRIP13 MYL6 COPS4 SERPINB1 ZNF787 ME1 CPSF3 ARF4 PRRC1 PTGES3 ANPEP RPL5 SNW1 LRRC47 RFC1 ALYREF VDAC3 RTF1 YKT6 TPD52L2 TBCD ANXA2 NOC3L LIN28B ANAPC1 NTPCR POLDIP3 EIF3L RPAP1 FCF1 MDH1 PHIP ROCK2 CASP3 CSK KRR1 ENOPH1 H2BC12 L1CAM PLOD3 MIER1 METTL26 DYNC1LI2 ITGA3 DDX3X BICD2 CTCF YTHDC2 PPM1G CBS LAMC1 MTMR2 DAZAP1 TAGLN2 HSPA4 SNRPA1 RAB14 MAGEB2 LUC7L2 CALR PPIC ANXA4 PDIA3 ANXA11 C1orf35 LAMP1 PAFAH1B2 ZNF326 SSB MRTO4 RO60 LMNA YLPM1 SF3A1 RPA2 PDLIM1 DDX46 APTX DDX60L PTGR1 EIF3I PSMD5 DNAJA1 SFXN3 PSMB1 TSN EIF4E2 TFG PPFIBP1 RBM19 CAPG HNRNPLL MPLKIP EIF3B TIAL1 AKR1B1 EXOSC6 CNN3 CD2AP CD68 TSNAX PIAS1 SERPINH1 METAP1 CEBPZ ERP44 ABCE1 NUDCD1 MYO1C TPRKB EIF2B5 WDR76 POLR3B WASF2 RAC3 PARN RPN1 DDX52 RPL23 CETN2 RPL10 KIF23 PPP1R11 DEK PPP6C USP5 PDCD2L ALB BPNT1 TK1 FLNB GSTK1 CHMP1A SF3B2 SUN2 RACK1 UBXN1 DNTTIP2 RDX ATXN2L NPM3 METTL3 TPM4 MAP4 NRAS ARL2 ABHD14B DIS3 VASP KRT18 HPCAL1 LSM14A PSMA7 AP3S1 POLR2E CAND1 PSMF1 AIMP1 BLMH TMEM201 MNAT1 PGAM1 YWHAQ COPB1 EIF4H CORO1C RBM39 AAMP ARID5B PIGS SQSTM1 CACYBP ACOT8 DNAJC10 COPG1 LASP1 CCT3 CS LRPAP1 CPA4 RPL36A FAM91A1 ELAVL1 SOD1 H1-0 TOR1B AHSA1 HLA-DPA1 PARP14 NPEPPS FXR1 POLR3A EWSR1 OSBPL9 SLC25A11 FAIM PDE12 HNRNPUL2 RRP9 RRP7A SAR1B RMDN1 IRF3 TIPRL PPP1CA HNRNPC NUBP2 GDA GNAI2 KCNAB2 HSD17B12 TPD52 XPC PSMD3 TIMM50 NOSIP SMG9 RPE PIK3R4 ABCF3 SIPA1 NUP160 HNRNPK PACSIN2 AATF TBC1D9B KCMF1 DNAJA2 AKR1C3 NUP205 DNAJC17 RBM4 RPL8 POGLUT3 MYEF2 CKAP2L RPS11 RBM45 PCBP4 SCFD1 NUMA1 GPI MTA2 ERCC2 MOB1B LDHB PPIB EPDR1 KLC1 NLE1 TOP1 PCCB C11orf98 SH3GL1 SRPK2 MT-CO2 GCLM CAPZA1 FBH1 CYFIP1 WDR1 SRI AFG2B TIGAR SEC24C BIRC6 RCOR1 CDC37 EIF4A2 CALD1 CPNE1 CCT8 MTCH2 CUL4A EIF2A RHOT2 DDX39B ATIC ANXA7 P3H3 HNRNPH1 HMCES RANGAP1 PHB2 CSTF2T ADRM1 EDC4 FUS HEATR5B DDX31 NOM1 PSMD10 ATP5F1C TMED2 YME1L1 RPL13 TARBP1 PFKP P4HB NIBAN1 WARS1 SRSF10 ADSS2 ANXA6 EIF4A1 RPL24 BZW1 PGK1 AP3B1 WDR74 DDX50 ITGB1 EPM2AIP1 CRMP1 KPNA6 YWHAE IPO4 SUPT16H NHP2 HNRNPDL STEAP4 THRAP3 GAPDH ACY1 TYMS MMS19 BMS1 SPTBN1 IVNS1ABP TFRC UBE2L6 XPO6 AFG2A PDIA4 MYL12B ALDH18A1 TOP2B WASL CDK5 RPS4X MDK UBXN7 CPPED1 XRN1 PPWD1 APOA1 GALNT2 ISYNA1 NSFL1C ZNF608 PURA UBE2C DPP3 H2AC11 USP39 AGPS H4C1 CCT4 SOX10 RPL3 PPP1R7 SUGT1 ADD1 POLR2H CCDC9B UTP6 LAS1L PAICS DNAJA3 CFL2 CKMT1A UBE4B RPS27 DDX5 URB2 TRA2B AKR1B10 STAT3 AARS1 DHX15 PTPN1 AGK SRSF1 NUP62 PSMD6 ABI1 DNM1L ATP5F1A TARS1 RANBP3 MAGEA1 SYPL1 GDF15 ARPC2 WDR12 ACTR2 EZR LEMD2 PSMB7 MATN2 CAP1 METTL13 DDX56 FKBP10 POLR1A WDR36 IRF2BP1 RPL17 CARS1 PDCD6 PRKAG1 CIAPIN1 CRKL RPL4 SEC24D EBNA1BP2 LMNB2 COL11A1 ATP5PB PFDN2 SNX12 GARRE1 RFC4 PDCD11 RTCA DUT RAD21 GGH RPS9 SCAMP3 ALDH9A1 TMPO PRKDC IAH1 HMBS MTREX TRIM25 HNRNPD HMGA2 LYPLA2 LANCL2 RNF31 RPLP0 SNRPB DDAH2 AGA SAMD4A KPNA1 AKR7A2 YES1 RNPS1 SAMM50 OGFOD1 HEATR6 PRKAA1 DBNL PYGL FDPS CAPZB CTNNA1 PSMB5 RAC1 SRP19 BLVRA USP14 USP54 CSTF1 SARNP PGM2 PCNA CEP170 RBFOX2 POLE3 AIMP2 ATP1A1 RUVBL2 ANKHD1 PPM1F TUBA1B RPL7 UAP1 SNRPA RBMS1 LEMD3 MIMS1 VDAC1 SGTA HSP90AA1 PSMB6 DDX1 PWP2 RAB29 FKBP3 NT5C NECAP2 CRYAB MSH3 TGFBI WNT5A U2SURP U2AF2 GNL1 NUDCD3 MACROH2A1 TXLNA MCM7 PRKACA SEMA3B GNE GIGYF2 RPSA NOP16 RACGAP1 ARF1 PPP2CB FABP5 NCOA5 COL12A1 HMGN2 RPS10 SPATS2L RPL18A SPAG9 ORMDL2 ESYT1 OBI1 IPO5 VIM ARAF ZC2HC1A SERPINE2 RANBP1 SEC23IP GLRX3 PSMC6 WDR7 ETV3 ACTG1 DIDO1 EXOSC9 COPB2 PKM TBX2 NCOR2 RPS7 SYNGR2 PUS7 PXK NCAPG XPO7 RASA1 HSPA5 NAGK SCYL1 SUN1 DDX42 NONO PPP1R13L TCF12 FH DHPS COMMD10 CAD SRP68 TXNL1 SYNM PFKL OGFR CAPZA2 SENP1 RNF20 EIF6 HNRNPM PAPSS1 HNRNPAB STAU1 NOP2 PRDX6 TRIP12 RPS19 QNG1 MLEC ALDOA GC LYPLAL1 RPS6KA3 COIL SMG7 TOMM40 RPL15 RPS23 ARPC5 MOB4 PHGDH BCAS2 PDCD6IP YWHAG BUB3 PPIP5K2 BROX MESD UBE2L3 PRKAR1A PPP1R12A SRSF11 ATP6V1A RRP8 PAFAH1B1 RAB1B IGF2BP2 NME3 UBE2T NGDN EIF3A RPL10A RPL27A RPS13 RBM8A HLA-DRB1 YARS1 PSMA5 RBM22 DNMT1 CANX UBE2I VDAC2 ZC3HAV1 H2AC21 EEF2 DHX36 SKIC8 SEC16A EXD2 TUBG1 POP7 RUNX1 CNN2 EIF4E ADAR RTF2 FTL PNKP FAM120A NQO1 RING1 NAPA SNX2 DCTN3 GAR1 OXSR1 AK2 MLF2 NME2 CTSD LARS1 WBP11 ATP6V1C1 ETF1 TOMM70 CALU NIT2 EIF2S3 CNDP2 RPS12 SCRN1 MGST3 TBCB AGO3 BOP1 ABCD3 HBA1 ADI1 XAB2 DIAPH3 MAD2L1 SCAF8 SF1 FKBP9 STK39 PPP1R14B FERMT2 ZNF593 ARL1 DNAAF5 SEC24A RETSAT ACTL6A TBX3 BLM LUC7L3 TPM3 PSME4 NOP9 PAFAH1B3 MTHFD1 NRDE2 PAK2 SF3B3 PSME3 ELAVL2 TNC SF3A2 YTHDF1 GGCT RPS25 SEC23B PDLIM7 RAB3GAP1 HNRNPH2 SLC25A3 HNRNPL FSCN1 U2AF1 YTHDF3 LTN1 SRSF9 SMARCA1 SSR1 ARHGEF2 CRYZ MAP7D1 ARFGEF2 PUM1 CELF2 PPME1 HDDC3 EIF2B4 ATP5PO ALDOC DNAJB2 TPI1 SERBP1 SNX8 RAP1GDS1 FEN1 ORC2 COTL1 FTSJ3 CDK1 GSTP1 PSMB2 APOBEC3B EPRS1 PCBP2

Column: 41598_2018_27643_MOESM1_ESM.docx-0-Names_of_Transcripts
Caption: small molecule inhibitors of BRAF and MEK. We treated 5 melanoma cell lines (2 NRASQ6**1**)  Supplementary Figures and Tables
Genes (131): GZMM SOX10 TMEM92 IL24 COL11A1 HLA-DRB1 PLP1 HLA-DRB5 TPM1 GPM6B TSPAN12 SLC38A4 SERPINE2 TGM2 SPOCK1 ZNF804A RBM24 TNIP3 IGFBP2 SLC16A9 COLEC12 CLU LYST F2RL3 PRSS23 S100A4 MITF COL6A1 ESRRG NPBWR1 NGEF NTNG1 CDH11 WNT5A POSTN GAS7 LGR6 VOPP1 ITGA3 TMEM119 FAM167A MOSPD2 COL5A1 CST7 TNFRSF11B FBN1 SSX1 TNFRSF25 MUC13 CMKLR1 CYP24A1 TNFSF11 MMP13 GDF5 CYTIP RHOBTB3 EDIL3 ODAD2 B3GNT3 TRIM2 RTN4RL1 MYBPH MSI1 FSTL1 COL1A2 RPTN POF1B FAM216B SELENOP CT45A2 CHI3L1 ADGRF4 MT1E GDA MFAP5 FBXO32 AXL ERBB3 PREX1 JPH2 ADGRL2 TMEM156 STAC SDC2 S100B HMGCLL1 GAGE13 CDA ADRA1D ANPEP GALNT13 TAFA4 IL7R MME EPHB1 ITGA6 FGFR1 TGFBI GCNT4 ATP2B1 CD70 CYSRT1 MTUS1 PCED1B COL12A1 IGFBP3 COLEC10 COL6A2 PARM1 PLEKHA6 TIMP3 CLIC3 C3 SHTN1 IL31RA NES SCARA3 ANTXR2 CAV1 TRIM63 TRPC4 KRT81 KCND2 ITGA11 RASSF9 CLCN5 MMP8 CD74 PLAU GPNMB MMP2

Column: 41598_2018_27643_MOESM1_ESM.docx-1-Names_of_Transcripts
Caption: small molecule inhibitors of BRAF and MEK. We treated 5 melanoma cell lines (2 NRASQ6**1**)  Supplementary Figures and Tables
Genes (119): COL21A1 RUNX1T1 PDZK1IP1 RLBP1 IL1RN KCND2 LUM AGTR1 GCNT4 SACK1B TGM3 CLIC2 ODAD2 KANK4 TSPAN12 MAP3K8 SOD2 ROS1 ZNF442 CHL1 FOXF1 KCTD8 FOXL1 EDN1 FPR2 GMNC FBN1 GRAMD1B SCUBE1 FPR1 KIF26A TMEM176B STON2 KLHL4 MCF2L MYCT1 CDA RASGEF1B IFI30 PAK5 BMPER APLN CPE ASB5 GALNT13 PALM LTF TPBG KRT34 TMEM255A HS3ST2 LYPD6B TMEM92 COL12A1 SAA1 NPNT UNC5CL TLL1 HHIPL2 TXNIP HTRA1 MUC1 BMP2 COLEC10 TMEM119 ST6GALNAC5 PSG5 ELN ZC4H2 S100B DSEL ADGRE1 PHGDH CYP2J2 SMCO4 KRTAP1-5 ENPP2 CNTNAP3B PPP1R3A SFRP2 VGF SLC38A1 MSR1 KRT5 PTPRN ARHGAP22 DPF3 HHIPL1 IFI27 COL4A5 MKX TMSB4X IGFBP3 TMEM37 C1S TTC9 TP63 GPR55 IFI6 GRIA3 ASNS SPOCK1 APBB1IP POTEG SULF1 ADAMTS14 OSR1 STYK1 MARCHF4 HS3ST3A1 FOXE1 FOXQ1 NOG ADCYAP1 MMP2 SHISAL1 PID1 PNMA2 KRT17

Column: 41598_2018_27643_MOESM1_ESM.docx-2-Names_of_Transcripts
Caption: small molecule inhibitors of BRAF and MEK. We treated 5 melanoma cell lines (2 NRASQ6**1**)  Supplementary Figures and Tables
Genes (88): PTGFR NECTIN3 MYBPC1 CPZ POSTN AOX1 CHST11 PAPPA C3 CHL1 F3 HPSE2 ADAMTS12 JPH2 UGT1A8 SPOCK1 CFH COL6A3 TYR ROS1 VCAM1 CD163L1 DPP4 HAS2 SHISA2 FSTL1 COL6A1 MMP8 COL15A1 TRPC4 FMN2 THBS1 COLEC12 SERPINA3 TAC1 COL1A1 CXCL5 RGS1 SERPINB7 TGFB2 CPXM1 LUM DCT PTPRK MARCKSL1 RAB27B EGFR COL1A2 CSF2 ADAM19 STC2 COL5A1 PSG2 CDH19 VEGFC CPED1 ITIH5 TF KITLG GREM1 CXCL12 SPTLC3 PTPRZ1 ENPP2 PSG11 IL6 STK32A RAD21L1 GAS7 ANTXR2 TNFRSF19 COL6A2 MIA RAB3B VGLL3 CRISPLD2 COL3A1 RGS7 RTL3 PLAU OSR1 CDH18 TNFSF4 CCDC80 CRIM1 SERPINB4 WNT5A MME

Column: 41598_2018_27643_MOESM1_ESM.docx-3-Names_of_Transcripts
Caption: small molecule inhibitors of BRAF and MEK. We treated 5 melanoma cell lines (2 NRASQ6**1**)  Supplementary Figures and Tables
Genes (54): RERG TF CPA4 SLITRK1 SERPINF1 NHLH1 SOSTDC1 SEMA3D DKK1 CYBB TMTC1 CNKSR2 KCND2 UBE2E2 S100A9 HBB ZDHHC2 OXTR NTF3 COL12A1 AIM2 POSTN CXCL3 LHX9 KRTAP2-3 FDCSP SPDL1 CDH18 EDNRA CTSG SSTR1 VGLL2 PLP1 COL3A1 LMOD2 AP1M2 ASB5 UNC5C PDE1A ROPN1B FSTL1 EFEMP1 NCAM2 RANBP17 SPOCK1 SAT1 TYR NXF3 CDH9 STAC RIMS1 PCDH10 GLUL ROBO2
